Gene lists read by software from the paper's tables and supplementary files (Rummagene). Names were converted to human gene symbols, whatever the organism studied; row order is not kept.

Genes (14): ATF3 CCL3 CCL4 CCL7 CD14 CXCL1 EMP1 GJB2 HSPA1A LCN2 S100A8 SOCS3 TIMP1 ZFP36
Column: mmr-18-02-1513.nxml--Unnamed_0
Caption: 8 and 24 h post-reperfusion were defined as hub genes, which are listed in **Table VI**  Hub genes identified in PPI networksGeneFOSCXCL1ATF3B, Hub genes in the PPI network at 8 h post-reperfusionTLR2CD14CCL4CCL3CCL7TIMP1C, Hub genes in the PPI network at 24 h post-reperfusionCCL2CXCL10SLC11A1MS4A6DLCN2LILRB4FPR2SOCS3SLC15A3VIMFCGR2BCCL9CCL12PF4LGALS3ACTB

Genes (22): ACTB ATF3 CCL2 CCL3 CCL4 CCL7 CD14 CXCL1 CXCL10 FCGR2B FOS FPR2 LCN2 LGALS3 LILRB4 PF4 SLC11A1 SLC15A3 SOCS3 TIMP1 TLR2 VIM
Column: mmr-18-02-1513.nxml--A_Hub_genes_in_the_PPI_network_at_2_h_post-reperfusion

Paper: PMC6072188
